Gene lists read by software from the paper's tables and supplementary files (Rummagene). Names were converted to human gene symbols, whatever the organism studied; row order is not kept.

Genes (5): F2 BLOC1S3 WDTC1 CASP4 TBXT
Column: main.nxml-Table_3-Species

Paper: PMC12877798
